Paper: PMC5884848
Source: Rummagene, which extracts columns of genes from supplementary tables. Genes are given as human symbols even where the study used another organism, and not in the table's order.

Column: 41598_2018_23772_MOESM1_ESM.docx-0-Table_S1_Differential_methylation_in_cord_blood_DNA_in_the_comparison_between_never-smokers_Ne-S_and_sustained-smokers_Su-S_2
Caption: the criteria of β-value and mapped to 27 genes (Fig. 1D and Supplementary Table **S1**)  Supplementary Figure and Tables
Genes (22): ACSM3, AHRR, ANKS1B, ASB2, AUH, CYP1A1, DDX10, ENGASE, ESR1, EVC2, FAM107B, FLYWCH1, GFI1, GNG12, MARCHF3, MNMIP1, MYO1G, NCLN, SHANK2, SRC, TBCD, TRIM36

Column: 41598_2018_23772_MOESM1_ESM.docx-1-Table_S2_Differential_methylation_in_cord_blood_DNA_in_the_comparison_between_never-smokers_Ne-S_and_stopped-smokers_St-S_2
Caption: the criteria of β-value and mapped to 27 genes (Fig. 1D and Supplementary Table **S1**)  Supplementary Figure and Tables
Genes (5): EVC2, PCDHB3, STK32C, TBC1D8, TNXB

Column: 41598_2018_23772_MOESM1_ESM.docx-2-Table_S3_Differential_methylation_in_cord_blood_DNA_in_the_comparison_between_stopped-smokers_St-S_and_sustained-smokers_Su-S_2
Caption: the criteria of β-value and mapped to 27 genes (Fig. 1D and Supplementary Table **S1**)  Supplementary Figure and Tables
Genes (36): ABR, ACSM3, AHRR, ATP8B4, CDH15, CUX2, CYP1A1, DPH1, EGFLAM, FOXK1, GDF15, GFI1, GPR161, H2AC14, HDAC4, HECA, HNRNPLL, HTR3B, ITGB3, LIME1, MERTK, METAP1D, MYOM2, PFKL, PRKN, RRP12, SHANK2, SPTBN1, STK32C, TAF4, TEX29, TOX3, TRIM36, TTLL7, VN1R4, ZNF335

Column: 41598_2018_23772_MOESM1_ESM.docx-3-Table_S4_Single-nucleotide_polymorphisms_that_may_affect_result_of_HM450K
Caption: the criteria of β-value and mapped to 27 genes (Fig. 1D and Supplementary Table **S1**)  Supplementary Figure and Tables
Genes (6): ACSM3, EVC2, FLYWCH1, MARCHF3, SHANK2, TRIM36

Column: 41598_2018_Article_23772.nxml--Unnamed_2
Caption: sites and 64 St-S vs. Su-S DM sites revealed 9 common CpG sites (Fig. **2**)  Details for common CpG sites from secondary comparisonsBeta gACSM3AHRRCYP1A1GFI1IGRSHANK2TRIM36EVC2
Genes (7): ACSM3, AHRR, CYP1A1, EVC2, GFI1, SHANK2, TRIM36
